Paper: PMC8260465
Gene lists read by software from the paper's tables and supplementary files (Rummagene). Names were converted to human gene symbols, whatever the organism studied; row order is not kept.

Column: nihms-1681714.nxml--Deubiquitinase
Caption: enzymes participating in cell differentiation processes, including EMT (reviewed by Suresh et al. [109]). **Table 2**  Deubiquitinases involved in glioma suppression/exacerbationTumor-promoter deubiquitinasesHAUSPOTUB1USP1USP3USP4USP5USP8USP9XUSP10USP13USP22USP28USP39USP44USP48Tumor-suppressor deubiquitinasesUSP2aUSP11USP17USP26Dual role deubiquitinaseUSP15
Genes (19): OTUB1, USP1, USP10, USP11, USP13, USP15, USP17L2, USP22, USP26, USP28, USP3, USP39, USP4, USP44, USP48, USP5, USP7, USP8, USP9X
